Paper: PMC11400609
Gene lists read by software from the paper's tables and supplementary files (Rummagene). Names were converted to human gene symbols, whatever the organism studied; row order is not kept.

Column: main.nxml-Table_1-Drug_target
Genes (13): P2RY12, ALOX5, SLC12A3, SLC5A2, F10, DPP4, NPC1L1, ACE, F2, AGTR1, GLP1R, PPARG, HMGCR

Column: mmc13.xlsx-eTable_1-Unnamed_5
Genes (38): CACNA2D1, CYSLTR1, SLC12A3, CACNG1, PTGS1, PTGS2, PDE4D, NPC1L1, PDE4B, DPP4, ABCC8, CACNB2, PDE4C, INSR, CACNB3, F2, PDE4A, CACNA2D2, ADRB1, PPARG, SLC5A2, P2RY12, F10, CACNA1D, ITGA2B, CACNA1F, ITGB3, HMGCR, AGTR1, CACNA1C, KCNJ1, CACNB1, ALOX5, PCSK9, CACNA1S, CACNB4, ACE, GLP1R

Column: mmc13.xlsx-eTable_3a-eTable_3a_Drugs_of_interest_in_the_pharmacovigilance_analysis_of_FAERS
Genes (18): PTGS2, ABCC8, F10, PTGS1, SLC5A2, HMGCR, F2, PPARG, GLP1R, ALOX5, NPC1L1, SLC12A3, AGTR1, DPP4, ADRB1, P2RY12, CYSLTR1, ACE

Column: mmc13.xlsx-eTable_3b-Unnamed_1; mmc13.xlsx-eTable_7-Unnamed_2; mmc13.xlsx-eTable_25-Unnamed_2; mmc13.xlsx-eTable_26-Unnamed_2
Genes (16): SLC12A3, NPC1L1, ALOX5, SLC5A2, PPARG, CYSLTR1, F10, ACE, AGTR1, GLP1R, DPP4, HMGCR, F2, P2RY12, ADRB1, PDE4A

Column: mmc13.xlsx-eTable_8-Unnamed_2
Genes (14): PPARG, SLC12A3, ACE, F10, PDE4A, ADRB1, NPC1L1, HMGCR, GLP1R, P2RY12, SLC5A2, DPP4, CYSLTR1, AGTR1

Column: mmc13.xlsx-eTable_9-Unnamed_1; mmc13.xlsx-eTable_10a-Unnamed_1; mmc13.xlsx-eTable_11-Unnamed_1; mmc13.xlsx-eTable_16-Unnamed_1
Genes (9): SLC5A2, PDE4A, NPC1L1, GLP1R, HMGCR, PCSK9, F10, F2, PPARG

Column: mmc13.xlsx-eTable_10b-Unnamed_1; mmc13.xlsx-eTable_10b-Unnamed_2; mmc13.xlsx-eTable_15-Unnamed_1; mmc13.xlsx-eTable_15-Unnamed_2; mmc13.xlsx-eTable_19-Unnamed_1; and 3 more
Genes (34): NPC1L1, PCSK9, ALOX5, KCNJ11, PDE4A, SLC5A2, PDE4C, PTGS2, CACNA2D2, AGTR1, ABCC8, CACNB3, CACNB4, P2RY12, ADRB1, SLC12A3, GLP1R, PPARG, CACNB2, F2, PTGS1, HMGCR, PDE4B, PDE4D, CACNA1S, F10, CACNA1D, ITGB3, CACNG1, CACNA2D1, CACNA1C, DPP4, INSR, ACE

Column: mmc13.xlsx-eTable_10b-Unnamed_4; mmc13.xlsx-eTable_15-Unnamed_4; mmc13.xlsx-eTable_19-Unnamed_4; mmc13.xlsx-eTable_23-Unnamed_4
Genes (28): CACNA1S, PPARG, P2RY12, ADRB1, KCNJ11, CACNA2D2, PDE4A, F10, ALOX5, PTGS1, HMGCR, CACNB2, ITGB3, ACE, PTGS2, INSR, PDE4D, CACNG1, CACNB4, CACNA1D, CACNB3, SLC12A3, GLP1R, NPC1L1, SLC5A2, PDE4B, DPP4, CACNA1C

Column: mmc13.xlsx-eTable_18a-Unnamed_1
Genes (5): PPARG, F10, PCSK9, HMGCR, F2

Column: mmc13.xlsx-eTable_20-Unnamed_1
Genes (8): F10, NPC1L1, PDE4A, PCSK9, SLC5A2, F2, PPARG, HMGCR

Column: mmc13.xlsx-eTable_32-Unnamed_1; mmc13.xlsx-eTable_33-Unnamed_1; mmc13.xlsx-eTable_34-Unnamed_1
Genes (5): F2, PPARG, SLC5A2, F10, GLP1R
